Paper: PMC13664908
Gene lists read by software from the paper's tables and supplementary files (Rummagene). Names were converted to human gene symbols, whatever the organism studied; row order is not kept.

Column: v1.xml-Table_1-Target
Genes (7): PCSK9, MMP9, ESM1, IL6, MMP10, AGER, MMP2
